Paper: PMC13681576
Gene lists read by software from the paper's tables and supplementary files (Rummagene). Names were converted to human gene symbols, whatever the organism studied; row order is not kept.

Column: mmc1.docx-1-Macrophage
Genes (5): CD14 CD163 CD68 FCGR3A LYZ

Column: mmc1.docx-1-Fibroblast
Genes (5): A2M COL1A2 FGF7 MME VWF

Column: mmc1.docx-1-Epithelial
Genes (5): CD24 EPCAM KRT19 MUC1 NAPSA
